Paper: PMC4536901
Gene lists read by software from the paper's tables and supplementary files (Rummagene). Names were converted to human gene symbols, whatever the organism studied; row order is not kept.

Column: v1.xml-TABLE_III-Symbol_of_gene_regulate
Genes (19): BAK1, BAX, BCL2, IFI35, IFNAR1, IFNAR2, IFNG, IFNGR2, IRF1, IRF9, JAK1, MED14, OAS1, PSMB8, PTPN2, SOCS1, STAT1, STAT2, TAP1
